Paper: PMC4759810
Gene lists read by software from the paper's tables and supplementary files (Rummagene). Names were converted to human gene symbols, whatever the organism studied; row order is not kept.

Column: srep21481.nxml--Gene
Caption: EagleTaq Master Mix PCR reagent (Roche Applied Science, Indianapolis, IN). Primers are listed in **Table 2**  Primers for RT-PCR amplification of indicated genesFASSCD1CPT-1MCADAOXFGF-21HSLATGL
Genes (5): FAS, SCD, PNPLA2, ACOX1, LIPE
